Paper: PMC12816022
Source: Rummagene, which extracts columns of genes from supplementary tables. Genes are given as human symbols even where the study used another organism, and not in the table's order.

Column: 41467_2025_67378_MOESM3_ESM.xlsx-Supplementary_Data_1-Unnamed_1
Genes (65): ACE2 ADAR ADGRF4 ADRB1 APOA2 APOL6 CDH3 CTDSPL CYFIP2 DKC1 DSC3 DTX3L EIF2AK2 EPSTI1 FOSB FREM2 FTL FYB1 HELZ2 HERC5 HERC6 HUNK IFI27 IFI6 IFIT1 IFITM1 IFITM3 IRF7 IRF9 ISM2 KATNBL1 KYNU LAP3 LGALS3BP LY6E MTHFD1 MX1 NR2F2 NRP2 OAS1 OAS3 PAK3 PARP12 PARP14 PARP9 PCLO PDE7A PLAAT4 PLEKHB2 PLSCR1 PSME1 PTPRU RAB31 SLC15A3 SP100 STAT1 SVIL TAX1BP1 TDRD7 TIGAR TRIM14 TRIM56 UBE2L6 ZC3HAV1 ZNF114
